Paper: PMC13662941 (part 2 of 2)
Gene lists read by software from the paper's tables and supplementary files (Rummagene). Names were converted to human gene symbols, whatever the organism studied; row order is not kept.

Column: ab-260444-Supplementary-8.pdf-60-PPP1CA
Genes (30): ABHD16A, ADI1, AFG2A, AGAP1, AHCTF1, ANKRD10, ANKS1A, ARHGAP21, CHST7, DRG2, EXOC3, GLCCI1, HARS1, KIAA0513, KLHDC8B, MRPS23, NAA20, NFATC3, NOP2, NVL, OSGIN1, PSMB3, RFTN1, RNF217, RRP36, TOB2, TRMT6, TSPAN15, UNC45B, XPO4

Column: ab-260444-Supplementary-8.pdf-61-MACF1
Genes (30): ACADM, ACTN2, AMH, ANGPTL4, BNIP3, C1orf74, CAV3, CDIP1, CKM, CUX1, DDR1, DGKZ, DIP2C, DRG1, EIF4E, ISYNA1, KIF21A, NAPA, NDUFA6, NDUFAB1, NEB, NES, PRPF19, PSD3, SEMA4D, SGCD, SH3PXD2A, TMED3, TRAK1, WDR43

Column: ab-260444-Supplementary-8.pdf-62-CYCS
Genes (28): ADAMTS9, BCAR3, CALD1, CAMTA2, CHCHD1, COPS3, COX5A, COXFA4, ERBIN, FERMT2, FLII, FRY, ILF2, NEXN, NFIC, PAK2, PCBP4, PDCD5, POLR2E, PSMB4, PSMD4, PTPRA, RUVBL1, SGCA, SRSF7, SUN1, TIMM8B, TNNI2

Column: ab-260444-Supplementary-8.pdf-63-MAP4
Genes (27): ANXA5, ARF4, ATP5PF, CAPZA2, CCNL1, CHIC2, CLIC4, ERH, GAPDH, IPO5, MED13L, MYO1E, NOL7, PABPC1, PKIA, PPP1CC, PTMA, RIOK3, RPL22L1, RPS15A, RPS3, RUNX1, SEC62, SERHL2, UBE2H, XBP1, ZNF277

Column: ab-260444-Supplementary-8.pdf-64-ENSSSCG00000012119
Genes (22): ARLN, BAZ2B, CCNG2, CYB5A, DISP1, DNAJB4, ELL, FBXL7, FBXW7, HIVEP2, MAN2A1, MTFR1L, NFIA, P4HA1, PEAK1, PNRC2, PPP1R9A, SELENOH, SLC43A3, SSBP2, TBC1D15, UBE2E3

Column: ab-260444-Supplementary-8.pdf-65-UBC
Genes (28): ADORA1, ANP32E, AP2B1, AP2S1, AP3B1, ARHGAP35, ARPC5, BTG3, CBLB, CCNC, COL19A1, CRK, CST3, GFM1, GPX4, HSPB1, LHFPL6, MICU1, NR4A1, PNRC1, POLR1C, PRKCSH, RNF169, SPPL2A, SYPL1, TBC1D12, YWHAZ, ZFP36L1

Column: ab-260444-Supplementary-8.pdf-66-SERPING1
Genes (25): ARMC10, CETN3, CFAP210, COL5A2, DESI2, EPB41L2, EPS15, GCNT1, HSPA5, IREB2, LRIG2, MAPRE2, MEIS1, PAFAH1B2, PLEKHA5, PTPN9, RASSF8, RNF11, SAT1, SLC1A5, SNRNP25, TMSB10, XRCC6, YPEL5, ZFPM2

Column: ab-260444-Supplementary-8.pdf-67-ZYX
Genes (31): ADGRB3, ARL13B, ARMCX3, BTG1, CASP6, CCNG1, CHURC1, COL1A2, EAPP, GADD45B, GIPC1, KLHL24, LITAF, MAP2K1, METTL23, NBEA, NBR1, OSBPL6, PIK3C3, RBMS3, RFTN2, SEC22B, SGCE, SLC35A1, SLC38A6, SLC39A14, SPARCL1, TNFAIP8, TRPS1, TSPO, WSB1

Column: ab-260444-Supplementary-8.pdf-68-CITED2
Genes (27): ARID5B, BAG3, BIRC2, CCNT2, COMMD8, DHX40, EMC2, GAB1, GOLM2, IGF2BP2, MAN1A2, MATN2, MEST, MSC, PAICS, PDLIM4, PHTF2, PLAC9, PLXDC2, PTPN12, PTS, RFX2, SERPINH1, SKIC8, TAGLN, TGFBR3, UBE2E2

Column: ab-260444-Supplementary-8.pdf-69-SUMF1
Genes (29): ADAM9, ARHGAP28, BCAS1, BCKDHB, BRD8, CDC42EP5, CORO1B, CREB3L2, CYBRD1, DNAJB1, GPC3, GPX1, GPX3, GUSB, HSPH1, KANSL1L, LUM, MAGI3, MSANTD2, NFKBIA, PDCD4, PHGDH, RRAD, SCN7A, SELENOW, SLIT2, TIMP1, TPM4, VPS37A

Column: ab-260444-Supplementary-8.pdf-71-TMEM108
Genes (24): ARPP21, BSN, C14orf93, C5orf22, CAVIN2, DUSP4, EIF2AK2, GSE1, H1-4, HK3, MAPT, MYOG, NSMAF, PDGFB, POLR1B, RGS16, SERPINA1, SH3GL2, SH3RF2, SPECC1, TESK1, TNNT1, TSTD2, UCP2

Column: ab-260444-Supplementary-8.pdf-72-PITPNM2
Genes (25): AGT, ANO1, B2M, CAMKK1, DNAAF5, DUOXA2, ESRRG, FANCA, FBN3, HR, KIAA0513, KSR1, MORN4, MYBPH, PLXNA1, PROSER2, PSME2, RBP4, SASS6, SERPINB6, SLC60A2, SVIL, TMCO4, ZBTB16, ZNF624

Column: ab-260444-Supplementary-8.pdf-73-MSTRG_17703
Genes (27): ACTC1, ATOH8, CD44, FEZ2, GRIA3, H3C6, KCNQ1, KLF15, LANCL3, LRRC17, MFAP5, NADK, NTF3, PDE12, PHRF1, PIAS4, PLEKHO1, PSMB10, SEMA4D, SENP7, SERINC2, SNX8, SYVN1, TARBP1, TCAF1, TMEFF2, TUBGCP5

Column: ab-260444-Supplementary-8.pdf-74-DLGAP2
Genes (29): ABHD15, ACOT11, ACTB, ACTN2, ADCY7, ARHGAP26, BAALC, CEACAM16, CSPG5, DAPK1, FAM124A, FBRSL1, GNAI2, HPCAL1, HSPBAP1, KAZN, MED12L, MTSS1, NUP210, ORC2, PDZRN3, PFN1, PLCG1, RASSF2, SERHL2, SETDB1, WDR54, WTIP, ZCCHC24

Column: ab-260444-Supplementary-8.pdf-75-MSTRG_24269
Genes (28): ARHGAP31, BCAM, BCAR3, CNKSR2, DBN1, DISC1, EBF4, EDRF1, EIF4G1, ELOA, EMG1, FAM20B, FOSB, GALK1, GLCCI1, ISYNA1, KLF13, MCAM, OGFRL1, OTUD4, PIP5K1B, SETX, SIRT5, SRSF7, TAPT1, TJAP1, UBE2Q1, ZNF207

Column: ab-260444-Supplementary-8.pdf-76-ZMIZ1
Genes (31): AGPAT3, ARID1A, ATP6V0D1, CLSPN, DST, ESS2, FASTKD4, FKBP5, FLNC, GGA2, GLI2, GSTO1, HEATR6, HS6ST1, KDM4B, MAD1L1, MAN2A2, NOB1, NUP133, PDE1C, POR, RBL1, RPTOR, SGCD, STX18, TMEM63A, TOR3A, TSPAN14, TSPAN15, TUBA8, ZNF710

Column: ab-260444-Supplementary-8.pdf-77-BARD1
Genes (33): ARFGAP2, CCNQ, CDH4, CHKA, CLPB, CNP, DCAF7, DDX18, DDX47, EIF2B3, EP400, GTF3C2, HES6, KIF21A, LMNB2, MTBP, NAA60, NOL11, NOP2, NUCLEOLIN, PAXBP1, PHLDB1, PIK3R1, PLXNA2, PPRC1, PRKCB, RET, SEPTIN9, SLC29A1, SMO, STRIP2, TCERG1, TLN2

Column: ab-260444-Supplementary-8.pdf-78-MMP16
Genes (33): ADSL, AKR1B1, ARMC2, ASH2L, CDH15, CPT1A, DENND1A, EBF3, EEFSEC, ESF1, FANCI, FGFR1, FOXO1, ILF2, KLHL21, MACF1, MRPL51, NFIC, NOL9, OSBPL11, PFKFB3, PLCB4, PTPA, RASA3, RASSF4, RRAGD, SRRM2, SRRT, TPR, TRAK1, TUBB2B, WNT9A, ZCCHC14

Column: ab-260444-Supplementary-8.pdf-79-EIF2AK4
Genes (31): ADISSP, ARHGAP21, CCDC59, CLIP1, CLMP, COX7A2L, DDX21, EDA, ENOX1, HNRNPDL, HSPG2, INO80, MICAL3, NAA20, NDUFAB1, NEXN, PALM2AKAP2, POFUT1, RNF19B, RPL37, RPL7, RPL7L1, RPS15A, RPS3A, SMARCA4, SUN1, TBC1D8, TXNIP, UBR4, UQCC4, XPO5

Column: ab-260444-Supplementary-8.pdf-80-MSTRG_30002
Genes (33): ACADL, AIMP1, ARHGAP28, C5orf15, CD164, CDC42, CHMP4B, CLCN5, COX7C, CRK, DERL1, HBP1, LAPTM4A, MMADHC, MRPL39, NDRG1, PAIP2, PLEKHA5, PRTFDC1, PTMA, RAB18, RCAN1, RPL36A-HNRNPH2, RPS28, SELENOH, SNRNP27, SNX14, SPAG8, SYPL1, TBC1D15, TPM4, UBE2B, UCHL5

Column: ab-260444-Supplementary-8.pdf-81-FBXL5
Genes (31): C19orf53, CETN3, CITED2, CLCN3, COL19A1, DLD, DNAJB4, EMP1, GNAL, GPX4, IAH1, ITGAV, KAT8, MFF, NRAS, P3H2, PDCD4, PNRC1, RASA1, RUNX1, SELENBP1, SLC38A6, SLC43A2, SNX25, SUMO1, TBCA, TPGS2, VPS51, ZFP36L1, ZNF277, ZNHIT1

Column: ab-260444-Supplementary-8.pdf-82-TRMT1
Genes (30): ARMCX3, ATG12, BIRC2, BNIP3L, CACNA2D1, CHSY3, CHURC1, CLDND1, EIF2A, ERRFI1, GABARAPL1, GCNT1, GIPC1, GLT8D1, HIVEP2, JDP2, LITAF, PAQR8, PDPN, RANBP6, RETREG2, SLC31A1, STON2, TRIB1, TSHZ1, UAP1, UBXN8, UMAD1, WIPI1, WSB1

Column: ab-260444-Supplementary-8.pdf-83-MSTRG_4110
Genes (31): ATXN1, BTG1, CASP6, CSNK1G3, CTSF, DENND10, DPYD, FBXL20, FUOM, GPANK1, HCFC2, HELZ, HSPA13, IL1R1, MAML2, METTL23, MKRN1, NR1H2, PNKP, PPT1, PRDX5, RBAK, RNPEP, RUNX1T1, SAMD4A, SCN7A, SERINC1, SLC8A1, STX12, TMEM117, TRPS1

Column: ab-260444-Supplementary-8.pdf-84-KCTD6
Genes (27): ATP6AP2, ATP6V1D, C15orf40, CCNG1, DNAJA4, FAM171A1, FAP, FBXL4, GSTA4, HSPH1, ID2, INSIG1, KBTBD3, MAPK4, MDFIC, NFKBIE, OXCT1, PDGFRL, PIM3, PM20D2, RABEPK, RBM12B, RNF227, TMEM59, XRCC6, ZNF622, ZSWIM4

Column: ab-260444-Supplementary-8.pdf-85-LAMA4
Genes (28): AKTIP, ALDH2, CBLB, CD302, COL1A2, ELL2, FAM177A1, GPX3, HAO2, HDIP1, HERPUD2, HEXIM2, IFT46, IMMP2L, KCNJ13, KLC4, LURAP1L, NTN4, PNPLA2, QSOX1, RETREG1, RIDA, STX11, TANC1, TFPI2, TUFT1, UBL7, ZNF672

Column: ab-260444-Supplementary-8.pdf-86-MSTRG_10660
Genes (25): ARID5B, ARMCX2, ARVCF, BORCS8, CDH20, ENPP1, FAM227B, GALNS, HMGCR, JAZF1, MAP3K1, MSMO1, NUDT7, PCDH17, PDE4B, RASD1, RASGEF1B, RNASE4, SELENOW, SESN3, SLC40A1, SMARCA1, TNFAIP6, YPEL3, ZNF773

Column: ab-260444-Supplementary-8.pdf-87-MSTRG_18663
Genes (19): ABI3BP, AGTR1, APOD, BGN, CCL2, CCSER1, EBF2, FAM161B, GCAT, GPX1, MAT2B, NUDT15, PCK2, PID1, SELENOP, SERPINE2, SGK1, TIMP1, YPEL5

Column: ab-260444-Supplementary-8.pdf-88-MSTRG_23839
Genes (22): ASNS, DACH1, EFNA1, EGFL8, EGLN3, ERC2, HEY1, IL1RAPL2, LUM, MYF5, NFE2L3, NRXN1, NRXN3, NTRK2, PHGDH, PLAAT3, PLCB1, RBM48, RRAD, SELENOM, SLC10A1, TNFAIP3

Column: ab-260444-Supplementary-8.pdf-89-HOXB2
Genes (20): ANKFN1, CCBE1, CLCA2, EIF2AK2, EPSTI1, GRXCR2, IFI6, IFITM3, ISG15, MPP3, MX1, NUPR1, OPTN, PNMT, PSAT1, RAB6B, SERPINA1, SH3RF2, SLC24A4, TMEM100

Column: ab-260444-Supplementary-8.pdf-91-BOC
Genes (22): ABCA1, ABCA8, AGT, ANO4, BCL9L, CDKL5, DDIT3, FBN3, HLF, HSPBAP1, KCTD16, MYBPH, MYO7A, PDZRN3, PER1, PLXDC1, SRF, TXNIP, ZC3HAV1, ZCCHC24, ZFP36, ZNFX1

Column: ab-260444-Supplementary-8.pdf-93-MSTRG_714
Genes (21): CFLAR, CRLF3, ENOX1, EPHA4, FOS, FOSB, GIT1, GNA14, GRIN2B, KLHDC4, KLHL29, MEDAG, NOD2, PHETA2, PIK3R1, PRR5L, RASL11B, ST3GAL1, TEX26, TSTD2, ZKSCAN1

Column: ab-260444-Supplementary-8.pdf-94-MSTRG_46541
Genes (18): ABR, ADAMTS20, AGPAT3, BLTP3A, ELP1, EP400, LRRC8D, MON1B, PLEKHM1, PLK3, POLM, PPL, PREX1, RAPGEF1, SERPINB6, SLC3A2, SMARCD2, URB1

Column: ab-260444-Supplementary-8.pdf-95-EXOSC4
Genes (27): ADCY7, AMOT, ARFGEF2, ATP1A4, C14orf93, CHKA, CPT1A, DTX4, ECI2, EGR1, ELOA, F2RL2, FADS2, GLCCI1, KATNBL1, LRIG1, MAN1C1, MLLT1, NPHP1, PSME2, RRM2B, SLC35D1, TTC39B, USP53, UTP23, ZNF462, ZNF696

Column: ab-260444-Supplementary-8.pdf-96-MSTRG_11009
Genes (27): ARMC2, CHST8, CLEC14A, DDRGK1, EMG1, FGGY, FOXRED2, HEMK2, HMCN2, INTS3, LRRK1, MDC1, NUP214, PAAF1, POR, PRRC2A, RHOJ, RRAGD, SLC25A25, SNED1, SNTB1, ST3GAL4, STX18, TBC1D8, TRAF3IP2, ZC3H7B, ZNF740

Column: ab-260444-Supplementary-8.pdf-97-MSTRG_20405
Genes (27): ADGRE5, CTTNBP2, DDC, EIF4G1, ELK4, FBXW4, FYCO1, GLI2, LIFR, LMNB2, LTBP3, MLH3, MLXIP, NPLOC4, PDSS1, PLXNA2, PPARGC1A, PPP1R10, SEC14L1, SEMA4B, SESN1, SETBP1, SLC41A3, SLC7A1, SPRY4, TLN2, TTC39C

Column: ab-260444-Supplementary-8.pdf-98-IL21R
Genes (30): ADAMTS9, ATP1B1, BAP1, CKAP5, CNKSR2, DUSP23, FOXO1, GALNT10, GAP43, GOLGA1, HDHD2, LPCAT3, LRP5, MLIP, NOP2, PAK1IP1, PDCD11, POLR3E, PRKCB, PRKDC, PRSS23, RNF20, SEMA4D, SRSF7, TLE3, TOR3A, TPR, TXLNA, UTP20, ZFAND5

Column: ab-260444-Supplementary-8.pdf-99-ZCCHC14
Genes (22): APBB2, ARID1A, ARL4A, CCNL2, CLUH, COL14A1, DNAAF10, DNMT1, EZH1, KDM4B, LDB2, MRPL34, MTHFD1, NMT2, PARVA, PMVK, SOCS3, TIPARP, TNRC6C, USP24, ZMYND8, ZNF274

Column: ab-260444-Supplementary-8.pdf-100-ABCF1
Genes (27): ADPRS, CACNB2, CDH4, ESF1, FPGS, GART, GCN1, IFT172, IKBIP, IL1RAP, KIFBP, LRMDA, MAN2A2, MGA, MLLT6, NAMPT, NUCLEOLIN, PLOD1, POLR1G, PRR14L, SEC22C, TOE1, TRIM28, ZC3H18, ZNF503, ZNF710, ZNRF3

Column: ab-260444-Supplementary-8.pdf-101-TASOR2
Genes (26): ABCF3, ADCY9, AMOTL1, C21orf91, COL18A1, CORO1C, DNAJC14, ECE1, GNAI2, HSPG2, IFT27, LIG3, LONRF3, MCFD2, MRPL16, NAA20, NUMA1, PRPF8, RPRD2, RPTOR, SETD7, SNRNP70, SZT2, UQCC4, WHAMM, ZFAT

Column: ab-260444-Supplementary-8.pdf-102-MSTRG_21931
Genes (27): ACLY, ANO5, ANTXR2, BUD23, CGNL1, CHCHD3, CLTC, COL5A1, DNMT3A, EIF3B, FGFR1, GTPBP1, IARS2, JSRP1, MTG1, MYH14, NECAP1, NVL, PTCH1, RRP36, SLTM, SMC1A, TBL2, TNFSF13, USP40, WDR47, ZNF862

Column: ab-260444-Supplementary-8.pdf-103-ZC3H6
Genes (23): AKAP8, CHD3, CNP, CUEDC1, DAG1, DCTPP1, DDX18, DDX42, GLG1, GNL2, GUCD1, LMBRD2, NFIX, NRCAM, PPP1R12B, RAB11FIP3, REV3L, SGCA, SUN1, SYNRG, TRRAP, ZFP90, ZHX3

Column: ab-260444-Supplementary-8.pdf-104-NCOR2
Genes (28): DDX23, DHX9, EIF4A3, ETV5, FASTKD4, FBRSL1, GNE, HNRNPDL, IDH2, ILKAP, LAPTM4A, LRP6, LSM6, NBR1, NDUFAB1, NFE2L2, NOP56, PCDH7, RORA, RPL37, RPLP0, SESTD1, SNRPA1, TBL1XR1, TOMM20, VPS72, WASL, ZFC3H1

Column: ab-260444-Supplementary-8.pdf-105-ZFP36L1
Genes (28): ARHGAP28, ARL8B, BCL10, CCNL1, CDC50A, EIF1AX, EIF3E, ELAVL1, ETV6, MET, MGAT4A, MYO1B, MYO5A, NAA50, NPM1, RAB18, RB1, RBM18, RPL10, RPL22, RPS29, RSU1, SLC2A13, SNRPA, SUPT4H1, TSHZ1, UBE2E3, UQCRC2

Column: ab-260444-Supplementary-8.pdf-106-ECM2
Genes (29): AP2S1, ASCC3, ATXN1, BTG3, CCT4, CDC42, CHIC2, COL19A1, CORO1B, EMP1, FBXL5, FEM1C, GPBP1, HAT1, METAP2, MYNN, NIPSNAP3A, PAIP2, PFN2, PNRC2, PRPF38A, REEP5, RPL38, SERINC3, STRADB, STX11, TMEM106B, TMEM50A, YIPF4

Column: ab-260444-Supplementary-8.pdf-107-IAH1
Genes (26): ABCE1, ATP6AP2, ATP6V1G1, CAMLG, CLPX, CMC1, COQ10B, HIGD2A, HSD11B1L, JAM3, KIRREL1, OSBPL9, PBDC1, PHC3, PROM1, RAB6A, RIOK3, RNF138, STT3B, SUMF1, TM2D1, TMEM123, TMEM50B, TNIK, UBALD1, UCHL5

Column: ab-260444-Supplementary-8.pdf-108-PCMTD1
Genes (27): ARF4, CAPRIN1, CCT8, CETN3, CLDND1, CNOT7, DCBLD1, DMD, EML4, EXT1, GNAI3, HNRNPA0, LRRFIP2, MAPK6, MCM7, ORC4, PLEKHA5, PPP2CA, RAD51B, RASAL2, RPL7, RPS28, SLC23A2, SPAG8, TMEM41B, TXNDC17, ZNF622

Column: ab-260444-Supplementary-8.pdf-109-CD164
Genes (27): ACTR10, CDIPT, CYB5A, DOCK7, FNBP1L, GPX4, HSPA8, LDAF1, MRPL39, NAP1L1, NFU1, POLB, POLR2M, PPP3R1, RPA3, RPL15, RPP30, RPS15A, RUNX1, SCAMP1, SLC35F5, SMNDC1, SRP19, SRP9, UBE2D3, VAPA, ZFAND1

Column: ab-260444-Supplementary-8.pdf-110-GRIA4
Genes (28): BTF3, C19orf53, CACUL1, CCDC50, CCN1, CNOT2, CRPPA, DEPDC1B, ERGIC2, EYA1, GPSM2, MARCKS, NIPA2, OPA1, PAICS, PGGT1B, PPT1, PRKCSH, PSMD10, RAB11A, RPS3A, RTRAF, SHISA4, SLC4A4, SNAP23, ST13, SUMO1, SYPL1

Column: ab-260444-Supplementary-8.pdf-111-CRLS1
Genes (26): ARID5A, CAPZA2, CZIB, GSK3B, H2AZ1, HMGN2, HSDL2, LEPROTL1, MAML2, MTPAP, OGN, PDCD4, PKIA, PON2, POP7, POPDC3, RBM38, RSRP1, SAV1, SEC22B, SPINDOC, STMN1, STOM, TMEM168, WSB1, YPEL3

Column: ab-260444-Supplementary-8.pdf-112-PDK1
Genes (27): ARMC10, ARPC1B, ATP11C, CDKN1A, COPS2, DNMBP, ERCC8, GPX1, HDAC2, HSPA13, IFNGR1, IFT22, IPO5, KDM1B, LGALS1, MSN, OGFOD3, ORMDL1, PTP4A1, RWDD4, SELENOH, SLC36A4, THUMPD2, TRAP1, TRIM13, UBE2E2, ZNF704

Column: ab-260444-Supplementary-8.pdf-113-TPM4
Genes (29): ABI3BP, ACTA2, B9D2, CASP3, CCDC142, CCND3, CMTM8, COL1A2, COX7A2L, CTNNBIP1, CYP39A1, DUSP28, FARP1, FLAD1, GNG10, HUS1, IFT46, IGF2BP3, KARS1, NONO, PDK2, PMP22, POC1B, SERTAD2, SNRPB2, STK10, TPD52, TUFT1, UBA6

Column: ab-260444-Supplementary-8.pdf-114-PPP1CC
Genes (26): AIMP1, AP1S2, BNIP3L, CACNA2D1, CCNG2, COX7C, DDX31, DPP4, EZH2, FAM114A2, GALK2, GRSF1, HACE1, HBS1L, KRAS, MICU1, NDFIP2, NFKB1, NFKBIE, RFC4, RGCC, RPA2, S100A11, TMX1, WDR48, ZDHHC16

Column: ab-260444-Supplementary-8.pdf-115-PROS1
Genes (29): ARF6, ARHGAP29, ASAH1, BCR, BMPR2, CBLB, CCNC, CDC42EP4, CEP126, CHCHD5, CRK, FADS3, FAP, FDFT1, FOLR2, IFNGR2, MFF, MYD88, NCOA4, NUP54, PDPN, PLAAT3, PRDX5, RNFT1, RPL36A-HNRNPH2, TBCA, TOM1L1, TPGS2, TSPAN6

Column: ab-260444-Supplementary-8.pdf-116-ATG5
Genes (26): ADD3, ANKRD28, ANXA2, BIRC2, BMPR1B, CCNI, DPYD, EIF2A, FGFR1OP2, FREM1, HSPH1, IPMK, LYPLA1, MCU, MDFIC, MGAT5, NQO2, NR4A3, PLP2, RAB4A, RNF11, SPATA1, TFPI2, TMEM109, TOLLIP, YPEL5

Column: ab-260444-Supplementary-8.pdf-117-CBX3
Genes (22): ARL6, C15orf40, CDC42EP5, CHURC1, EMILIN2, GCNT1, GLMP, GMFB, IDI1, MYF5, NT5C3A, POT1, PRKRA, RAD9A, RASGEF1B, RHOBTB1, RIDA, SCLY, TMEM59, TRAM1, ZNF277, ZSWIM4

Column: ab-260444-Supplementary-8.pdf-118-CFL2
Genes (17): AGTPBP1, BAG2, CLCN5, CYP51A1, DNAJB1, FAM227B, IL18, MFGE8, RAVER2, RNF150, SCN7A, SELENBP1, SLC43A3, TMSB10, TWSG1, VGLL2, XRCC6

Column: ab-260444-Supplementary-8.pdf-119-SELENOM
Genes (20): BACH2, CCNG1, CTNNA3, DUT, ELL2, FJX1, GIPC1, GLI3, IMMP2L, INPP1, LARP6, LRRTM3, MAT2B, NEGR1, NRAS, P3H2, PDE4B, SAMD4A, TANC1, TUBB6
